Paper: PMC10125773
Gene lists read by software from the paper's tables and supplementary files (Rummagene). Names were converted to human gene symbols, whatever the organism studied; row order is not kept.

Column: MI2023-6210885.nxml--Name
Caption: **Table 1**  Inflammatory mediators associated with IDD progressionIL-1αIL-1βIL-2IL-4IL-6IL-8IL-9IL-10IL-17ATNF-αChemokinesNLRP3
Genes (8): IL10, IL4, IL1B, IL6, IL17A, IL2, IL9, NLRP3
